Paper: PMC3415587
Source: Rummagene, which extracts columns of genes from supplementary tables. Genes are given as human symbols even where the study used another organism, and not in the table's order.

Column: v1.xml-Table_1-Unnamed_0
Genes (7): FGD2, GSTP1, SLC11A1, ASGR2, SLC67A1, NFE2, ABHD16B
